Paper: PMC2988703
Source: Rummagene, which extracts columns of genes from supplementary tables. Genes are given as human symbols even where the study used another organism, and not in the table's order.

Column: 1755-8794-3-51-S4.XLS-MIwithCOL11A1_Top100MIGeneSymbo-TCGA
Caption: task, we identified the genes that are consistently highest associated with COL11A1. Additional file **4**  Additional file 4Listing of genes in 9 cancer data sets. This file contains a color-coded list of genes in various cancers ranked in terms of the mutual information with COL11A1  Click here for file
Genes (70): BGN, FN1, RAB31, COL3A1, LUM, CXCL12, SVEP1, COL10A1, THBS1, COLEC12, NTM, GLT8D2, COL1A1, DCN, EPYC, SPARC, COL5A2, COL5A1, SNAI2, COL6A2, GREM1, TNFAIP6, ACTG2, ANGPTL2, PDGFRB, COPZ2, TIMP3, NUAK1, FAP, ADAM12, ITGBL1, ASPN, SERPINF1, ETV1, LOX, MMP2, SULF1, SUGCT, EDNRA, VCAM1, PCOLCE, AEBP1, COL6A3, INHBA, MMP11, COL11A1, THBS2, PLAU, VCAN, TMEM158, TDO2, PLPPR4, MFAP5, ITGA5, CXCL14, PDLIM3, ACTA2, POSTN, CDH11, SFRP4, CTSK, KCNE4, LRRC15, OLFML2B, NBL1, LOXL2, COL1A2, FBN1, CRISPLD2, ECM1

Column: 1755-8794-3-51-S4.XLS-MIwithCOL11A1_Top100MIGeneSymbo-CCR
Genes (67): COPZ2, SPARC, PLAU, ANTXR1, POSTN, ITGA11, ADAM12, PRKG1, ACTA2, THBS2, LRRC15, PDLIM3, TMEM158, COL1A1, EPYC, LOX, CRISPLD2, INHBA, COL8A1, NUAK1, CHSY3, HSD17B6, SULF1, SERPINF1, MMP2, MMP11, ADAMTS12, COL5A2, SVEP1, ALPK2, PRRX1, COL10A1, COL1A2, FBN1, CTSK, RUNX2, SEPTIN11, SUGCT, RAB31, GJB2, MEGF10, CCDC80, AMACR, OMD, COL3A1, TNFAIP6, THBS1, OLFML2B, ASPN, AEBP1, ITGBL1, VCAN, SFRP2, COL5A1, TIMP3, EDNRA, LUM, COL12A1, GLT8D2, COL11A1, VGLL3, GREM1, FN1, MFAP5, FAP, ISM1, CTHRC1

Column: 1755-8794-3-51-S4.XLS-MIwithCOL11A1_Top100MIGeneSymbo-CCR_1
Genes (69): SPOCK1, ANTXR1, C1QTNF5, VGLL3, FAP, LOX, COL10A1, COL5A1, FRMD6, GPC6, THY1, FN1, TWIST1, AEBP1, INHBA, LOXL1, TIMP2, THBS2, LGALS1, ASPN, COL1A2, OLR1, TNFAIP6, CTSK, CERCAM, GAS1, PCOLCE, TIMP3, GFPT2, HOPX, CDH11, DCN, ITGBL1, CCN4, RCN3, COL1A1, COL5A2, RAB31, ADAMTS12, VCAN, BCAT1, FNDC1, MMP2, BGN, SULF1, TAFA5, COL11A1, ISLR, HTRA1, FBN1, SFRP2, SPARC, COL6A3, POSTN, COL12A1, SFRP4, CMTM3, ARL4C, PLPP4, ST6GALNAC5, CTHRC1, COL3A1, FBLN2, NOX4, ANOS1, OLFML2B, PRRX1, ADAM12, MXRA5

Column: 1755-8794-3-51-S4.XLS-MIwithCOL11A1_Top100MIGeneSymbo-Moffitt
Genes (69): COL5A2, ISLR, ANTXR1, LOXL1, GPC6, AEBP1, CDH11, COL12A1, LOX, INHBA, RCN3, LGALS1, COL10A1, COL3A1, ADAMTS12, C1QTNF5, THBS2, SFRP2, TAFA5, CERCAM, GAS1, FN1, RAB31, SPOCK1, MRC2, ZNF532, VGLL3, COL11A1, NNMT, MXRA5, COL6A3, HOPX, RAI14, SFRP4, MXRA8, CTHRC1, MITF, SULF1, ANOS1, TIMP3, FNDC1, HTRA1, PLPP4, BCAT1, FBN1, POSTN, ARL4C, FBLN2, FRMD6, CMTM3, COL1A1, PRRX1, ZNF521, GLT8D2, THY1, SERPINH1, BGN, TWIST1, TIMP2, VCAN, FAP, PCOLCE, COL5A1, ST6GALNAC5, ASPN, SPARC, COL1A2, ADAM12, NOX4

Column: 1755-8794-3-51-S4.XLS-MIwithCOL11A1_Top100MIGeneSymbo-Singapore
Genes (69): MMP14, AQP9, FAP, CCN4, ANTXR1, WNT2, SULF1, C16orf89, TNFAIP6, SOSTDC1, MXRA5, COL5A1, MCEMP1, MAL, VCAN, C1QTNF6, CTHRC1, SPP1, FN1, BMP1, TREM1, C5orf46, LTF, ADAMTS12, SPHK1, GRK5, POSTN, COL5A2, LOX, PLOD1, THBS2, COL1A1, UNC5B, TWIST1, ADH1B, PLPP4, COL11A1, NOX4, MFAP2, FNDC1, CAPN6, ZNF469, COL10A1, CST4, OLR1, SOX11, ADAMTS2, COL1A2, SFRP4, RAB31, MMP11, ADAM12, ACTN1, ZNF281, GPD1L, CLEC5A, INHBA, COL12A1, ITGA11, BCAT1, CST1, PLAU, SPARC, BGN, ENTPD4, LRRC15, ANOS1, SERPINH1, DNASE1L3

Column: 1755-8794-3-51-S4.XLS-MIwithCOL11A1_Top100MIGeneSymbo-CCR_2
Genes (68): COL1A2, MMP11, NUAK1, BGN, FILIP1L, ENTPD4, FERMT2, MMP2, SDC1, INHBA, SPOCK1, COL5A1, COL3A1, AMACR, OLFML2B, PTPRD, COL1A1, NOX4, MICAL2, SERPINH1, SULF1, FAP, COL5A2, DACT1, COL10A1, RAB31, MRC2, CORIN, PALLD, MFAP2, LRRC15, TNFAIP6, FBN1, SPON1, NID2, POSTN, GREM1, EFEMP2, LOX, COL6A3, NKX3-2, COL6A1, COL8A2, COMP, WNT2, CALD1, PLOD2, SPARC, MFAP5, BMP1, COL6A2, CDH11, COL11A1, MMP13, PLAU, PXDN, THBS2, SYNDIG1, AEBP1, ADAM12, HSD17B6, DPYSL3, VCAN, FN1, MXRA5, ANTXR1, THY1, ASPN

Column: 1755-8794-3-51-S4.XLS-MIwithCOL11A1_Top100MIGeneSymbo-Wang
Genes (69): HTRA1, GALNT1, MMP1, TGFB1I1, COL8A2, BGN, CDH11, COL10A1, PLAUR, AEBP1, MMP11, SRPX2, LRRC15, ENTPD4, SUGCT, CEMIP, SPOCK1, VCAN, MRC2, COL5A3, COL1A2, LGALS1, NBL1, GREM1, DPYSL3, COL5A1, TNFAIP6, ANGPTL2, PTPRD, PALLD, THBS2, GRP, ASPN, COL1A1, SYNDIG1, INHBA, CD55, POSTN, DACT1, MICAL2, FBN1, MMP2, RAB31, ADAM12, NUAK1, PLAU, SULF1, MMP13, MFAP5, TIMP3, PXDN, COL6A1, MXRA5, LOX, COMP, HSD17B6, COL5A2, COL11A1, FN1, AMACR, CTSK, FAP, SPARC, CORIN, WNT2, NID2, THY1, COL3A1, NOX4

Column: 1755-8794-3-51-S4.XLS-MIwithCOL11A1_Top100MIGeneSymbo-Samsung
Genes (68): ITGA11, OMD, DACT1, GREM1, ADAMTS5, NID2, ANTXR1, SPOCK1, INHBA, SFRP2, AMACR, COL6A3, COL11A1, HTRA3, TMEM158, FMO1, THY1, LRRC15, COL1A1, CST1, GJB2, COL5A1, NOX4, TNFAIP6, ISLR, SYNDIG1, GAS1, ADAMTS12, FBLN2, COL1A2, AEBP1, COL8A2, CILP, COL5A2, CTSK, CTHRC1, ENTPD4, MXRA5, ASPN, DIO2, MMP11, ADAM12, UNC5B, CDH11, FIBIN, GLT8D2, CCL11, THBS2, TNFSF4, HEPH, SLC12A8, POSTN, FAP, COL10A1, GRP, PRRX1, VCAN, SULF1, PLPP4, TWIST1, FNDC1, COL3A1, COL12A1, MFAP5, SUGCT, CYP26A1, PLAU, FBN1

Column: 1755-8794-3-51-S4.XLS-MIwithCOL11A1_Top100MIGeneSymbo-Bild
Genes (68): COL8A2, C1QTNF6, GAS1, SPOCK1, THY1, PDGFRL, COL1A2, FNDC1, MMP13, ADAM12, VCAN, RFLNA, COL5A2, INHBA, COL6A1, TNXB, COL10A1, CTHRC1, CTSK, COL5A3, COL6A2, MFAP5, GJB2, COL15A1, AEBP1, NOX4, FAP, FN1, COL5A1, OMD, HTRA1, ENTPD4, SULF1, GLT8D2, DIO2, FBXO32, ANTXR1, FBN1, LRRC15, SFRP2, THBS2, HTRA3, GREM1, MXRA5, POSTN, VEGFD, COL11A1, MMP14, COL6A3, PLPP4, COL12A1, GPC6, PLAU, SFTPC, CLEC3B, PRRX1, TNFAIP6, COL3A1, CALD1, ADH1B, CLDN18, RCN3, SPARC, MMP11, SUGCT, ITGA11, COL1A1, TWIST1

Column: 1755-8794-3-51-S3.XLS-MannWhitney_cleanphenotype_Comm-Gene
Caption: Remarkably, we found that there were 1**3**  Additional file 3List of genes resulting from EVA algorithm. This file contains the commonly significant probe sets in four ovarian and colorectal cancers data sets  Click here for file
Genes (91): TNFAIP6, FN1, SCG2, COL1A2, COL6A3, GLT8D2, ZEB1, DSE, COLEC12, PMP22, LOXL2, COL5A1, CAVIN1, OMD, DACT1, ASPN, NNMT, GAS1, COL5A2, LGALS1, POSTN, SPARCL1, ELK3, RGS4, NUAK1, SFRP4, MEOX2, CSGALNACT2, FAP, GREM1, SPARC, COL11A1, LOXL1, BCHE, HOPX, AOC3, CDH11, CNN1, ITGA5, COL10A1, PLN, SNAI2, MFAP5, COL8A1, LHFPL6, C1QTNF3, RAB31, AEBP1, PDLIM2, RECK, FZD1, LOX, SUGCT, COMP, COL1A1, HSD17B6, COL8A2, ACTA2, TUBB6, INHBA, OLFML2B, ADAM12, MXRA5, CAVIN3, SERPINF1, DCN, PALLD, PRRX1, THBS2, PDLIM3, SPOCK1, BGN, TAGLN, LAMA4, VCAN, TPM2, EPYC, EDNRA, SERPINH1, THBS1, ECM2, COL3A1, TIMP3, FBN1, TGFB1I1, FSTL1, GFPT2, SULF1, SRPX, CALD1, ANGPTL2

Column: 1755-8794-3-51.nxml--Gene
Caption: lists with lower significance. Table 5 contains a list of the miRNAs, while Table **6**  Top-ranked methylation sites in MAF signature in the TCGA ovarian cancer data setPRAMESNAI1KRT7RASSF5FLJ14816PPLCXCR6SLC12A8NFATC2HOM-TES-103ZNF556OCIAD2APSMGC9712SLC1A2HAKC3orf18GMPRCORO6
Genes (27): MMP11, COL5A2, PLAU, THBS2, FN1, ADAM12, CTSK, COL11A1, COL10A1, COL3A1, AEBP1, LOX, POSTN, INHBA, COL5A1, SULF1, SPARC, LRRC15, EPYC, ASPN, FAP, COL1A1, VCAN, COL1A2, MMP2, TNFAIP6, FBN1

Column: 1755-8794-3-51.nxml--Gastric_cancer_Vecchi_et_alb
Genes (27): LY96, COL6A2, MFAP5, VCAN, COL10A1, GREM1, COL5A1, LAMB1, LRRC15, LOX, SULF1, ADAM12, MMP1, FBN1, INHBA, SPOCK1, COL5A2, DACT1, NID2, ASPN, COL11A1, AEBP1, RGS4, CEP83, PLAU, FAP, THBS2

Column: 1755-8794-3-51.nxml--Unnamed_4
Genes (40): RCN3, LGALS1, PCOLCE, CDH11, TIMP3, COL6A2, MFAP5, NUAK1, PRRX1, MXRA5, SPOCK1, THY1, LOX, DCN, COL1A1, PDGFRB, COL6A3, CRISPLD2, BGN, TMEM158, ENTPD4, EDNRA, NID2, ACTA2, SNAI2, GLT8D2, GREM1, ITGBL1, COMP, SUGCT, RAB31, AMACR, SULF1, SERPINF1, NOX4, SFRP4, OLFML2B, LUM, COPZ2, PLAU

Column: 1755-8794-3-51.nxml--Unnamed_7
Genes (32): PMEPA1, SRPX2, COL5A2, CCN4, COL8A1, FAP, CTHRC1, LOXL1, COL11A1, COL1A2, THBS2, KRT7, ANTXR1, COL10A1, COMP, INHBA, COX7A1, SULF1, NOX4, PLXDC2, VCAN, POSTN, AEBP1, SLPI, ITGA2, OLR1, FN1, CAPG, ADAMTS2, DACT1, ANO1, COL1A1

Column: 1755-8794-3-51.nxml--Methylation_site
Genes (16): SLC12A8, RASSF5, C3orf18, GMPR, PRAME, SLC1A2, SNAI1, IFFO1, CORO6, PPL, ALPK2, KRT7, NFATC2, ZNF556, CXCR6, OCIAD2
